Paper: PMC8832153
Gene lists read by software from the paper's tables and supplementary files (Rummagene). Names were converted to human gene symbols, whatever the organism studied; row order is not kept.

Column: 9471558.f1.txt--ARGgene
Caption: Supplementary document 1: raw data of mRNA-lncRNA coexpression network  Click here for additional data file
Genes (803): APOBEC3H MIA LRP1 CSF2RB PIK3CB IL15RA CCL3 CD72 S100A7 HLA-A TOR2A PENK ADIPOQ NGFR IL1RN CRH NOS2 CKLF S100A2 UBXN1 IL7 HDAC1 IL16 NMB VIPR2 NFATC2 ZC3HAV1L APOBEC3F LIFR CREB1 CANX CRLF1 LTF PRDX1 GREM1 TGFBR2 BRAF NPR3 BST2 EGFR CXCR3 VAV3 NPY CMKLR1 HLA-B NR1D2 AREG NFATC3 KL PDGFRL APOBEC3G TNFRSF11A CD247 PPP3CB C5AR1 AGTR1 NRAS UNC93B1 CRABP1 CXCL11 LTBR PI3 AGER APLN BCL3 TNFRSF4 NRG2 MAPT CXCL14 PPP3CC PGRMC2 TNFRSF10D FGF13 CD320 IL33 TNFRSF8 ANGPTL2 LILRB3 NR3C1 APLNR RASGRP1 CTF1 GDF15 CCL21 BMPR1A RARA NFKBIZ CCL28 BMPR1B TNFRSF1A CSF2RA CSF3 TLR7 AHNAK AKT2 CD79A PTGDR ADAR ERAP2 IL21R ACVR2B RORA CD8A ACVRL1 UCN IGF2R GNRH1 TRIM22 TNFRSF18 FCER1G IGF2 DCD AKT1 ISG20 PTGS2 CCL5 FGF18 HRAS PDGFD CLDN4 PIK3R5 OXTR PLXNB1 AQP9 IL1B GDF6 PDGFA IL18 SYK PIK3CG RAF1 HLA-DQA1 TRIM27 ZAP70 DUOX2 JUN PAEP ANXA6 ARRB1 PDGFB PI15 ACVR1B ANGPTL7 RIGI CXCL3 RAC3 PIK3CD NENF ESM1 PLCG2 SRC AR HMOX1 PGF VEGFB FAS CD22 ELN TRAF3 TNFRSF1B CALR PIK3CA JAK2 NTF3 ACVR2A CCL24 VEGFC NCK2 AMH APOBEC3C CD48 S100A8 IL2RA GMFB HLA-E IL6ST AZGP1 IGF1 PSMD8 LGR5 RBP1 ROBO1 CD209 CMTM8 ROBO3 CD3E SH2D1A FGFR1 S100A6 MMP12 PPP4C SECTM1 PROCR HLA-C HMGB1 IL17B LTA TAFA5 LBP SOS1 S100A13 MAPK3 PLXND1 RBP4 BMP1 CARD11 PAK3 JAG1 HLA-DQB1 DES LMBR1 TNFSF11 BACH2 HAMP IL6R TAP1 SDC2 CRHR1 GNLY HCST SDC3 CD86 FABP7 LEFTY1 SEMA3E VGF ESR1 MR1 NPPB ULBP1 FAM3C CXCR4 BMP5 HLA-DOB IFNGR2 ECD JAG2 SEMA4G FYN SHC3 IFNGR1 MAPK8 PSPN SLC29A3 SP1 CALCRL LMBR1L FGF19 HLA-DPB1 CD14 HLA-DOA PTX3 WFDC2 SSTR1 SEMA4C GZMB INHA ANGPTL4 CBL TGFA B2M SCGB3A1 TK2 IL17RB PIK3R1 ELAVL1 EDN3 GPR17 CMTM3 CLEC11A IL10RA STAT1 LTB4R2 IREB2 S1PR1 ILK PROK1 FGF5 IL12RB1 PLAUR NR2C2 CXCL16 NR2F6 SYTL1 PRF1 TNFRSF13C FABP4 DKK1 IL3RA NPR1 S100A3 MSTN DMBT1 CXCL5 S100B ESRRB NFKBIB CHGA EPOR HSPA1L NRP2 TXLNA DLL4 CCL8 ISG20L2 NCK1 S100A14 MAP3K8 PSMD6 IL13RA2 DDX17 S100P FGF2 STAT3 ICAM2 SLC22A17 IL4R IFITM1 LCN2 PTPN6 NFYB IL1R1 NCR3 SEMA3B C3AR1 TNFRSF9 PPP3R1 BRD8 BECN1 PLCG1 OGN LTBP2 TNFSF10 TNFRSF25 NFYC MAPK14 TBK1 BPHL BTC FCGR2B S100A9 OLR1 IFNAR1 IL10 SBDS IFI30 ITK IDO1 CTSE GNAI1 IL2RB IL11RA SDC4 EDNRB GHRL SEMA4B CD3G LGR6 CTLA4 CCL26 LTBP1 PRL FGFR2 CD1D A2M LYZ TINAGL1 IL15 GRB2 PLAAT4 CXCL13 PTPRC TYROBP FGR S100A10 NRTN VIM TLR8 GSK3B CMTM1 ARAF TCF7L2 SLIT2 CXCL9 ANGPTL1 PLA2G2A SEMA7A PSMC1 CCRL2 RELA THBS1 MSR1 CD8B PDGFRA NLRX1 EBI3 SOD1 CETP PLXNA3 CD4 PTGER3 HBEGF TMSB4X HLA-DRA LRSAM1 CRIM1 CCN2 PTK2B ELANE CCL19 HFE HSP90AB1 TPM2 GKN1 RXRA TUBB3 RBP7 SHC1 FGFR4 XCL2 MX1 NEO1 CSRP1 SOCS3 NR2C1 MX2 ERAP1 ADRB2 CD74 GDF10 ADCYAP1R1 ANGPT1 INSR BIRC5 TNFSF8 PSME2 TRH JUND MDK OSM BTK PGR RXRB CD244 RABEP2 SHC4 LTB4R BLNK NFYA OGFR LIF NFATC4 INPP5D GFAP TYMP CHGB CXCL10 FABP3 CD19 IL1R2 AKT3 TNFRSF10B PPP3CA IKBKE IFIH1 CCR7 ITGAL PSMB8 THRA PML ICOS MICB CXCL12 NFATC1 CDC42 IRF9 BCL10 MMP9 PPARG MICA TIE1 PRLH CSF1R TNFSF13B TGFB2 TGFB1 KDR CCL18 OXT MET UCN2 LEFTY2 GDF5 GMFG NFKBIE CD79B RARB SEMA3D FGFR3 CD3D CX3CL1 CYBB IL20RB VCAM1 CXCR6 CXCL17 CMTM7 UBR1 PSMC3 RXFP1 ULBP2 BMP8B TAC1 SEMA3G FLT1 GRN IL32 BMP4 PTK2 CCR10 NDRG1 FLT3LG INHBB CTSB NR5A2 IL10RB PRKCB TRIM5 NOD1 VTN PTGDS VAV1 OSGIN1 RBP5 EED S100A5 SPP1 CCL4 TNFRSF12A SEMA4A CHUK CCL23 HLA-DRB5 PSMD13 SKIC2 LGR4 LYN BMP2 TGFBR3 IGF1R PPIA TLR1 SST PLSCR1 VEGFA FGF16 ACTA1 MAVS SH3BP2 IRF1 PTHLH SORT1 TNFRSF11B CD81 CTSS IRF3 IFNAR2 BID SEMA6C SOCS1 TAPBPL MALT1 MAP2K2 RELB RFXAP PTPN11 PDK1 IL2RG IL17D NOD2 CYLD TPT1 PLXNA4 PGC SEMA6D SOS2 BMPR2 SEMA5A OPRL1 IL17RE INHBE PTAFR HLA-F SLPI MASP1 PSME1 CBLB S100A1 ZYX SAA2 HLA-DPA1 CNTFR FGF1 STC2 F2RL1 CRLF3 ALB TAP2 ABCC4 DHX58 WNT5A FCGR3A GDF11 SEMA3C CIITA MARCO MC4R ITGB2 SEMA6B GCG CD40 AVPR2 PTH1R C3 TEK TNFRSF14 ARG2 HLA-G IL11 DCK ZC3HAV1 NR3C2 VAV2 DEFB1 F2R NFAT5 THPO TNFRSF17 CCL13 NOX4 RARG KRAS GBP2 AGTR2 CALCA APOD CD1C SEMA6A AVPR1A THRB LGMN CYSLTR2 NPPC LCK NR4A2 PDCD1 VDR CLCF1 CSK ADRM1 TLR2 HDGF OAS1 HLA-DQA2 SLC11A1 TNFRSF10A FABP5 RASGRP3 ADIPOR2 CDH1 CSF1 PSMD4 CCL11 RAC1 TNFSF12 IL17RC NGF TNFSF4 PLXNB3 S1PR2 CCL14 OSTN FPR1 PPY ARTN EDNRA CGB5 FGF7 NR4A1 OSMR OASL ACTG1 KCNH2 CDK4 MAPK1 CD28 PIK3R3 TNFSF9 FASLG PPBP SEMA4F CSF3R PRDX2 CSPG5 IL17RD TNFSF13 NR2F2 HLA-DMA CCR5 PSME3 SEMA4D PRLR PLXNA1 IKBKB FGFRL1 PPARA SEMA5B IL7R IRF5 COLEC12 MIF CR2 GRP IL20RA RFXANK CCL3L1 IL22RA1 C5 CX3CR1 PSMC5 LTBP4 RAC2 NR4A3 HLA-DRB1 REG1A IL27RA SHC2 SAA1 CCL17 TRPC4AP FLT4 CMTM4 HSPA2 TMSB10 FURIN HLA-DMB CCL4L2 BMP6 BMP7 SSTR2 NFKBIA SEMA3A TAPBP NDP IL6 RNASE2 SCT MCHR1 LTB NR1H3 ISG15 S100A16 CCL7 TLR4 LANCL1 RFX5 GREM2 PMP2 PSMC4 IL34 TYK2 CYSLTR1 CACYBP TANK XCL1 HCK LCP2 ESRRA PRKCQ IL1RAP APOM EIF2AK2 FOS PDGFRB CCL2 IL36R LEPR PLTP PAK1 NR2F1 PLXNC1 GPI IRF7 S100A11 AP3B1 CCR1 GHR EDN1 SDC1 ENG SEMA3F FCGRT AGT
